Paper: PMC8461322
Source: Rummagene, which extracts columns of genes from supplementary tables. Genes are given as human symbols even where the study used another organism, and not in the table's order.

Column: br-15-05-01468.nxml--Analyte
Caption: in the patients with achalasia compared with those in the control group (all P<0.001; **Table II**)  Concentration of proteins in the sera of patients with achalasia and controlsIL-1βIL-1RaIL-2IL-4IL-5IL-6IL-7IL-8IL-9IL-10IL-12p70IL-13IL-15IL-17EotaxinFGF basicG-CSFGM-CSFIFN-γIP-10MCP-1MIP-1αPDGF-BBMIP-1βRANTESTNF-αVEGF
Genes (15): IL15 IL2 CXCL10 IL4 IL17A IL6 VEGFA IL6R IL7 IL10 IL9 IL13 CCL2 CCL5 IL5
